Paper: PMC7156053 (part 1 of 2)
Gene lists read by software from the paper's tables and supplementary files (Rummagene). Names were converted to human gene symbols, whatever the organism studied; row order is not kept.

Column: pone.0231049.s002.xlsx-up-regulated_DEGs_tables-S2_Table_Details_of_all_DEGs_in_hPNs_hNCCs_and_mDCs
Caption: and 18.5% (145/785) genes among downregulated DEGs with hPNs. All DEGs are described in **S2 Table**  Details of all DEGs in hPNs, hNCCs, and mDCs.(XLSX)  Click here for additional data file
Genes (2165): A1BG AAGAB ABCB1 ABCC2 ABCD3 ABCE1 ABHD12 ABLIM3 ACAA2 ACADM ACADS ACADVL ACAT1 ACAT2 ACBD5 ACE ACHE ACKR3 ACOT8 ACP1 ACSL6 ACSS1 ACTL6B ACTN2 ACTR1B ACTR2 ADAM11 ADAM28 ADAMTS6 ADAP1 ADARB2 ADGRA1 ADI1 ADK ADM ADM2 ADPRM ADSL AEN AFG3L2 AFTPH AGFG1 AGO4 AGPS AHCYL1 AHRR AHSA1 AK5 AK8 AKAP6 AKAP8L AKAP9 AKIP1 AKIRIN1 AKNA AKR1A1 AKR1B1 AKR7A2 ALCAM ALDH1A2 ALDH1L2 ALDH2 ALDH8A1 ALDOC ALG2 ALG9 ALKBH3 ALKBH4 ALOX5AP ALPK3 AMFR AMPD3 ANAPC11 ANAPC13 ANAPC7 ANKRA2 ANKRD11 ANKRD26 ANKRD39 ANKRD42 ANOS1 ANP32A ANP32E ANXA1 ANXA2 ANXA6 AOC2 AOC3 AP1S2 AP2S1 AP5M1 APAF1 APLN APOB APOBR APOH APPBP2 APPL2 APRT ARC AREG ARF5 ARF6 ARFGEF3 ARFIP2 ARFRP1 ARG2 ARHGAP15 ARHGAP26 ARHGAP5 ARHGAP9 ARHGDIG ARID4A ARID5A ARL1 ARL14EP ARL4A ARL4C ARMC1 ARPC1B ARPC5 ARPC5L ARX ASCL1 ASF1A ASNS ASPHD1 ATF3 ATF5 ATG101 ATG16L2 ATG5 ATIC ATOX1 ATP1A3 ATP1A4 ATP2B2 ATP5F1E ATP5MC3 ATP5ME ATP5MF ATP5MG ATP5MJ ATP5MK ATP5PB ATP5PD ATP5PF ATP5PO ATP6V0B ATP6V1D ATP6V1E1 ATP6V1G1 ATP6V1H ATP8B4 ATP9B ATPAF2 ATR ATRN ATRX ATXN3 AURKAIP1 AVPI1 AXL B2M B9D2 BAG1 BAG3 BAIAP2 BAMBI BASP1 BATF3 BAZ1B BAZ2B BBC3 BBX BCAN BCAS1 BCAS2 BCCIP BCKDHA BCKDHB BCL11B BCL6 BCLAF1 BDNF BEND4 BEND6 BEST1 BEX2 BEX5 BHLHE40 BHLHE41 BICD2 BICDL1 BIN1 BLOC1S2 BLVRB BMP8B BOD1L1 BORCS7 BRIX1 BRK1 BRMS1 BRSK1 BSCL2 BST2 BTBD1 BTF3 BUD23 BUD31 BZW1 BZW2 C10orf105 C11orf58 C11orf96 C12orf57 C14orf119 C19orf81 C1QBP C1QTNF7 C1orf50 C20orf202 C20orf203 C2CD2L C3 C6orf120 CA10 CA13 CA2 CA8 CAB39 CACNA1A CACNA1B CACNA1I CADM2 CADM3 CADPS CALM2 CALY CAMK2B CAMK2D CAMK2N2 CAMLG CAMSAP1 CAND1 CAPG CARD10 CARD16 CARMIL2 CARS1 CASS4 CBARP CBX4 CBX6 CCDC107 CCDC124 CCDC13 CCDC163 CCDC174 CCDC181 CCDC25 CCDC30 CCDC43 CCDC47 CCDC50 CCDC88A CCDC88B CCDC90B CCN1 CCN2 CCNC CCNG1 CCNH CCNL1 CCNT1 CCNY CCS CCT2 CCT3 CCT4 CCT8 CD14 CD163 CD1D CD274 CD36 CD63 CD70 CD74 CD83 CDC123 CDC16 CDC40 CDC42EP1 CDC5L CDCA7L CDH23 CDK13 CDK20 CDK2AP2 CDK5R2 CDKL3 CDKN1A CDKN2AIP CDKN2D CEACAM19 CEBPA CEBPB CEBPD CEBPG CELF3 CELF4 CEP128 CEP350 CETN2 CFAP53 CFI CGB7 CGRRF1 CH25H CHAC1 CHCHD3 CHCHD7 CHD1L CHD5 CHGB CHLSN CHMP1B CHMP2A CHMP4C CHMP5 CHRDL1 CHRM4 CHRNA4 CIAO2A CIB1 CILP2 CIMAP3 CISD2 CKAP5 CKLF CLASP1 CLCN3 CLDND1 CLEC10A CLEC2B CLEC4A CLIC2 CLIC6 CLK1 CLK4 CLNS1A CLTB CLU CLVS1 CMAS CMTM3 CMYA5 CNDP2 CNIH4 CNOT2 CNPY2 CNR1 CNTLN CNTNAP2 CNTNAP5 COG4 COG6 COL12A1 COL20A1 COLQ COMMD10 COMMD2 COMMD3 COMMD5 COMMD6 COMMD8 COP1 COPB1 COPB2 COPS2 COPS3 COPS4 COPS5 COPS9 COQ10B COQ4 CORIN COX14 COX4I1 COX5A COX6C COX7A2 COX7A2L COX7B COX7C CPEB3 CPEB4 CPLX2 CPLX3 CPSF3 CPT1A CPVL CRB1 CRBN CRCP CREB3L1 CREB5 CREBRF CRH CRIP1 CRIP3 CRNKL1 CRY1 CRY2 CRYAB CSRNP1 CSRP1 CST3 CSTA CSTF2 CTDSPL2 CTH CTNNBL1 CTPS1 CTR9 CTSH CTSZ CUEDC2 CUL1 CUL5 CXCL11 CXCL12 CXCL3 CXCL5 CYB5R4 CYBA CYBB CYCS CYGB CYP1A1 CYP51A1 CYSTM1 CZIB DACT1 DAD1 DAPP1 DARS1 DBI DCAF10 DCAF13 DCPH1 DCPS DCUN1D5 DCX DDIT3 DDIT4 DDN DDR2 DDX1 DDX10 DDX21 DDX27 DDX42 DDX49 DDX5 DDX60 DDX60L DECR1 DEDD2 DEGS1 DENND1B DENND4A DES DHRS2 DHRS3 DHRS7 DIO3 DIRAS2 DKC1 DLGAP1 DLK1 DLL3 DLX5 DLX6 DMAP1 DMGDH DMTN DNAH2 DNAI3 DNAI4 DNAJB1 DNAJB11 DNAJB2 DNAJB4 DNAJB9 DNAJC12 DNAJC15 DNAJC25 DNAJC3 DNAJC6 DNM1L DNPEP DNPH1 DNTTIP2 DOHH DPM1 DSCAM DSCAML1 DSE DSN1 DST DSTYK DTX3L DTYMK DUS2 DUSP1 DUSP10 DUSP11 DUSP12 DUSP15 DUSP2 DUSP26 DUSP4 DUSP5 DUT DYNC1H1 DYNC1I1 DYNLL1 DYNLT1 DYRK3 DYRK4 EAF2 EAPP EBNA1BP2 ECEL1 ECHDC1 ECHS1 ECI2 EDF1 EDN1 EDRF1 EEF1A2 EFHC1 EFNA3 EGR1 EGR2 EGR3 EID1 EIF1 EIF1B EIF2AK2 EIF2AK3 EIF2AK4 EIF2B1 EIF2B2 EIF2B3 EIF2S1 EIF3B EIF4A3 EIF5 EIF5B EIF6 EIPR1 ELAVL4 ELF4 ELFN2 ELL ELL2 ELMOD1 ELOC ELOVL5 ELP4 EMB EMC3 EMC7 ENHO ENKUR ENO2 ENSA ENY2 EOGT EPB41 EPB41L2 EPC1 EPHX1 ERAP2 ERH ERICH2 ERO1B ERP29 ESD ESRRB ETFA ETFB ETFRF1 ETV3 ETV5 EVA1A EVI2A EXOSC7 F11 F3 FADS3 FAIM2 FAM107A FAM151B FAM161B FAM177A1 FAM184A FAM241A FAM53A FAP FAU FBH1 FBLL1 FBLN2 FBXO16 FBXO25 FBXO32 FBXO4 FBXO8 FBXW7 FCER1A FCGRT FCN1 FDPS FERMT3 FES FGF17 FGFR3 FH FIBCD1 FIBP FICD FILIP1L FIS1 FKBP2 FLT1 FLT3 FNIP1 FNTA FOS FOSB FOSL1 FOSL2 FOXF2 FOXI3 FRMD4B FRRS1 FRYL FUT3 GABARAPL1 GABARAPL2 GABRA1 GABRA3 GABRA4 GABRG1 GABRR2 GAD1 GAD2 GADD45A GADD45B GADD45G GAL3ST1 GALK2 GALNT1 GALNT8 GALNT9 GATA2 GATA3 GATB GBA2 GBP1 GBP6 GCA GCC2 GCH1 GCNA GDAP1L1 GDF15 GDF6 GDNF GEM GET1 GET4 GFAP GFRA2 GHITM GID8 GIGYF2 GINM1 GIPC2 GIPR GLIPR1 GLRB GLRX GLT8D1 GLUD1 GMFG GNA12 GNAO1 GNB1L GNPDA1 GOLGA3 GOLGA4 GOLGA5 GOLGA7B GOLGB1 GOLIM4 GOSR1 GOT1 GOT2 GPAT3 GPAT4 GPM6A GPR158 GPR183 GPR3 GPR50 GPR65 GPRC5A GPRC5C GPRIN3 GPX1 GRIA2 GRIA3 GRIK5 GRIN1 GRIN2C GRIN2D GRIP2 GRM7 GRPEL1 GRPEL2 GSC GSN GSTO1 GSTP1 GTF2H1 GTF3A GTF3C6 H2AZ1 H2AZ2 H3-3B HAAO HABP4 HACD1 HADHB HAP1 HAPLN2 HARS1 HAUS3 HAVCR2 HBEGF HBS1L HCCS HCN2 HCST HDAC3 HDAC5 HDAC9 HDHD2 HDIP1 HECTD1 HELQ HELZ2 HEMK1 HENMT1 HERC5 HERC6 HERPUD1 HES4 HEXA HEXB HEY1 HID1 HIGD1A HIKESHI HINT1 HLA-A HLA-B HLA-C HLA-DQB1 HLA-DRB1 HLA-DRB3 HLA-DRB5 HLF HM13 HMBS HMGB1 HMGB2 HMGCL HMGCR HMGN1 HMGN3 HMOX1 HNRNPA2B1 HNRNPD HNRNPU HOOK3 HOPX HOXA3 HOXA4 HOXA5 HOXB2 HOXB3 HOXB4 HOXB5 HOXB6 HOXB7 HOXB8 HOXB9 HOXC4 HOXD3 HOXD4 HPCAL4 HPRT1 HPS5 HPX HRK HS3ST2 HSCB HSD17B10 HSD17B12 HSD17B4 HSDL2 HSPA12A HSPA4 HSPA5 HSPA6 HSPA9 HSPB8 HSPD1 HSPH1 HTATSF1 IAH1 IARS1 ICA1 ID2 IER2 IER3IP1 IER5L IFI16 IFI30 IFI35 IFI44 IFI44L IFI6 IFIH1 IFIT1 IFIT2 IFIT3 IFIT5 IFITM1 IFITM2 IFITM3 IGBP1 IGFBP3 IGFBP7 IGLON5 IGSF11 IGSF9B IL11 IL13RA1 IL17REL IL6ST ILF2 IMP3 INHBA INHBE INKA1 INPP1 INPP5J INSM1 INSR INTS10 INTS12 IQCN IQGAP1 IQGAP2 IQSEC3 IQUB IRAK3 IRF1 IRF2BP2 IRGM IRS2 ISG15 ISG20 ISL1 ISOC2 ITFG1 ITGA8 ITGB1BP1 ITGB2 ITGB4 ITGB7 ITM2C ITPA ITPKA ITPR2 JADE2 JAG2 JAKMIP1 JAML JAZF1 JDP2 JKAMP JMJD1C JMJD6 JPH2 JPH3 JPH4 JTB JUN JUNB JUND KARS1 KAT2B KAT8 KATNA1 KATNBL1 KBTBD2 KCNC1 KCNC4 KCNG1 KCNH2 KCNJ10 KCNJ3 KCNJ4 KCNJ9 KCNK3 KCNK6 KCNMA1 KCNMB2 KCNN1 KCNQ5 KCTD16 KDM2B KHDRBS1 KIAA0232 KIF1A KIF20B KIF5A KIF5B KIFC3 KLC1 KLF10 KLF15 KLF4 KLF5 KLF6 KLF9 KLHDC1 KLHL13 KLHL22 KLHL24 KLRD1 KMO KMT2B KMT5B KNDC1 KPNB1 KRCC1 KREMEN2 KRR1 KRT10 KRT17 KRT222 KRTCAP2 KYNU LACTB LAMTOR2 LAMTOR3 LAMTOR5 LARP1B LARP6 LARS1 LAT2 LDHB LEFTY1 LEO1 LGALS2 LGALS3 LGALS3BP LGALS9 LGMN LIF LIN37 LIN7B LINS1 LMAN2 LMNA LMO3 LOC101927180 LOC107986346 LPAR6 LPGAT1 LPXN LRP1B LRP2BP LRPAP1 LRRC39 LRRD1 LRRTM2 LSM1 LSM3 LSM4 LSMEM1 LTK LTN1 LTV1 LURAP1L LUZP1 LVRN LY86 LYNX1 LYPD1 LYSMD2 LYSMD3 LYZ MACF1 MACROH2A1 MAFB MAFF MAFK MAGEB17 MAGEH1 MAL2 MALT1 MAN1A2 MAP1LC3A MAP1LC3B MAP2K1 MAP2K4 MAP3K14 MAP3K20 MAP7 MAPKAPK5 MAPT MAST1 MBD3 MBNL2 MBOAT4 MBP MC1R MCCC1 MCEE MCHR1 MCUB MDGA1 MDH1 MDN1 MEA1 MED10 MED30 MEF2C MESD METAP2 METTL14 METTL23 METTL3 METTL5 MFAP5 MFF MFNG MFSD1 MFSD2A MFSD8 MGAT2 MGST2 MICOS10 MID2 MIDEAS MIF4GD MINDY3 MIOS MIOX MITD1 MLEC MLF1 MLKL MLLT10 MLN MMADHC MMP19 MMP24 MNDA MOB1B MOBP MORF4L1 MORF4L2 MOSPD1 MPC1 MPC2 MPLKIP MPP3 MPPE1 MPST MRE11 MRM2 MRM3 MROH8 MRPL1 MRPL11 MRPL14 MRPL16 MRPL20 MRPL21 MRPL22 MRPL28 MRPL32 MRPL34 MRPL40 MRPL41 MRPL43 MRPL46 MRPL51 MRPL54 MRPS11 MRPS18A MRPS21 MRPS23 MRPS26 MRPS6 MRPS7 MS4A6A MSANTD1 MSH2 MSL1 MSX1 MSX2 MT1M MT3 MTA3 MTAP MTDH MTHFD1 MTHFD2 MTIF3 MTO1 MTX2 MVP MX1 MXD1 MYC MYDGF MYL12A MYL12B MYL6 MYO16 MYO7A MYSM1 MYT1L NAA10 NAA20 NAA38 NANOS3 NANS NAP1L5 NBAS NBN NDRG1 NDRG2 NDUFA1 NDUFA12 NDUFA2 NDUFA5 NDUFA8 NDUFA9 NDUFAB1 NDUFAF2 NDUFAF6 NDUFB10 NDUFB2 NDUFB4 NDUFB5 NDUFB8 NDUFB9 NDUFC2 NDUFS2 NDUFS5 NDUFS6 NDUFS7 NDUFS8 NDUFV1 NDUFV2 NEB NEDD4 NEMF NET1 NEURL1 NEUROD1 NFASC NFATC2 NFE2L2 NFIL3 NFKB1 NFKBIE NFKBIZ NFXL1 NGDN NGEF NGF NGFR NGLY1 NHP2 NIBAN1 NICOL1 NIFK NIM1K NIN NIPSNAP3A NIT2 NKAP NKX2-2 NMD3 NME2 NME3 NME4 NME6 NMRK1 NNMT NOAZFP NOC3L NOCT NOG NOL4 NOL7 NOP10 NOP14 NOP16 NOP58 NOSIP NPC1L1 NPC2 NPIPB2 NPM2 NPPB NPR3 NPTX1 NPTXR NR1D1 NR2E1 NR4A1 NR4A2 NR4A3 NRBF2 NRG2 NRIP3 NRSN1 NRXN1 NSG2 NSMAF NSMCE1 NSMCE2 NSUN5 NT5DC1 NT5E NTHL1 NTMT1 NTN1 NTRK2 NUBP2 NUCB2 NUDC NUDCD1 NUDT16L1 NUP133 NUP42 NUPR1 NXPH4 NXT1 OARD1 OAS1 OAS2 OAS3 OASL OCIAD2 ODAD4 ODR4 OGA OGFOD2 OGFOD3 OGFR OGFRL1 OLFM1 OPTN OR1F1 ORAI2 ORC4 ORMDL1 OSBP2 OSBPL6 OSCP1 OSGEP OSTC OSTF1 OTUD1 OTULINL OVGP1 P3H2 PACRG PAIP1 PAK5 PALMD PAN3 PARK7 PARL PARP10 PARP12 PARP14 PARP8 PARP9 PAX6 PBDC1 PBRM1 PBX3 PCBP1 PCDHAC2 PCM1 PCMT1 PCNT PCNX1 PCSK1N PCTP PDAP1 PDCD10 PDCD2 PDCD5 PDCD6 PDGFA PDGFRA PDHA1 PDHB PDIA6 PDLIM1 PDLIM3 PDRG1 PDZD11 PEBP1 PEF1 PER1 PER2 PEX2 PEX5L PFKP PGM1 PGM2 PGPEP1 PHACTR1 PHACTR2 PHACTR3 PHAX PHB1 PHF2 PHF20L1 PHF21B PHF24 PHF5A PHF6 PHKB PHLDA1 PHLDA3 PHLDB3 PHPT1 PHYHIP PI15 PIBF1 PICALM PID1 PIH1D1 PIK3R1 PIM1 PIM3 PINK1 PIP4K2A PIP4P1 PITPNC1 PKD1L2 PLA2G4C PLAAT3 PLAAT4 PLBD1 PLCL1 PLD6 PLEK PLEKHF2 PLEKHJ1 PLEKHN1 PLEKHO1 PLIN2 PLK2 PLK3 PLPPR4 PLSCR1 PMAIP1 PMEPA1 PMP2 PMS2 PMVK PNMA3 PNMA6A PNN PNP PNPT1 POLE4 POLR1F POLR2G POLR2L POLR3GL POMP PON2 POP4 POP5 POP7 PPA1 PPARG PPARGC1A PPCS PPFIA3 PPHLN1 PPIA PPIB PPID PPIF PPIG PPM1B PPM1D PPM1K PPP1CC PPP1R13B PPP1R15A PPP1R35 PPP1R3C PPP1R7 PPP2CA PPP2R2B PPP2R2C PPP2R3C PPP2R5B PPP3CA PPP4R1 PPP4R3B PQBP1 PRADC1 PRCP PRDX3 PRDX5 PRKCB PRKCI PRKCQ PRKG2 PRKRA PRMT1 PRPH PRPS2 PRRT4 PSD PSD2 PSIP1 PSMA1 PSMA2 PSMA3 PSMA4 PSMA5 PSMA6 PSMA7 PSMB1 PSMB10 PSMB5 PSMB6 PSMB7 PSMC1 PSMC2 PSMC3 PSMC6 PSMD1 PSMD12 PSMD13 PSMD14 PSMD4 PSMD6 PSMD7 PSMD9 PTGDS PTGER4 PTGS2 PTPMT1 PTPN2 PTPRE PTPRH PTPRN PUM2 PUSL1 PVR PWP1 PXDC1 QPCTL QRSL1 QTRT1 RAB11FIP4 RAB1A RAB31 RAB32 RAB34 RAB39B RAB3A RAB3C RAB3IL1 RAB4A RAB5IF RAB6B RAD52 RALA RALYL RAN RANBP1 RANBP2 RANBP6 RAP1A RAP1GDS1 RAPGEF4 RARA RARS1 RASD1 RASGRF1 RASGRP3 RASL12 RBBP7 RBFOX3 RBIS RBM15B RBM25 RBM3 RBM34 RBM39 RBM47 RBM8A RBPJ RBX1 RCAN1 RCHY1 RCOR1 RDH11 RECQL REELD1 REEP1 REEP3 RELB RELL2 REPS1 RER1 REV1 REX1BD RFC1 RFC2 RGS16 RGS2 RGS4 RGS7 RGS7BP RGS8 RHOB RHOD RHOT1 RIGI RILPL2 RIOK1 RIOK2 RIOK3 RIOX2 RIPK2 RLIM RNASET2 RND1 RNF139 RNF145 RNF181 RNF20 RNF25 RNMT RO60 RP9 RPA2 RPF1 RPL11 RPL17 RPL21 RPL26 RPL3 RPL32 RPL34 RPL35 RPL35A RPL36AL RPL5 RPL6 RPL7 RPL7L1 RPLP0 RPS12 RPS14 RPS15A RPS19BP1 RPS2 RPS23 RPS24 RPS27A RPS27L RPS3A RPS6 RPS6KB2 RPS6KC1 RPS6KL1 RPS7 RPS8 RRAD RRP1 RSL24D1 RSRC1 RSRC2 RTF1 RTF2 RTN4 RTRAF RUFY3 RUNDC3A RUNDC3B RUNX1T1 RUVBL1 RUVBL2 RWDD4 RYR2 S100A10 S100A12 S100A4 S100A6 S100A8 S100A9 SAAL1 SACK1G SACM1L SAMD11 SAMD13 SAMD4A SAMD9 SAMD9L SAMHD1 SAMM50 SAP18 SARNP SAT1 SBDS SBSN SCAND1 SCFD1 SCFD2 SCG2 SCN1B SCN3B SCO1 SCP2 SDAD1 SDE2 SDF2L1 SDHA SDHC SDSL SEC11C SEC13 SEC23B SEC24D SEC61B SEC61G SEC63 SECISBP2L SELENOF SELENOH SELENOK SELENOS SELL SELPLG SEM1 SENP2 SEPHS2 SERF2 SERP2 SERPINA3 SERPINB1 SERPINB2 SERPINB8 SERPINE1 SERTAD1 SET SETD7 SF3A3 SF3B6 SFT2D1 SGK2 SGSM1 SH2D3C SH3GL2 SH3GL3 SH3KBP1 SHB SHC2 SHFL SHISA7 SHMT2 SIAH2 SIRAL1 SIVA1 SKAP2 SKI SKIC3 SKIC8 SKP1 SLAMF7 SLC12A5 SLC13A3 SLC15A3 SLC16A3 SLC17A7 SLC18B1 SLC1A2 SLC1A4 SLC25A12 SLC25A14 SLC25A20 SLC25A25 SLC25A33 SLC25A42 SLC2A1 SLC2A3 SLC30A3 SLC30A5 SLC30A9 SLC32A1 SLC33A1 SLC35A1 SLC35B1 SLC35B2 SLC35G2 SLC38A1 SLC38A2 SLC3A2 SLC41A2 SLC44A1 SLC45A3 SLC4A10 SLC4A7 SLC50A1 SLC6A12 SLC6A13 SLC6A15 SLC6A17 SLC6A9 SLC7A1 SLC7A11 SLC7A5 SLC7A6OS SLC8A2 SLC8A3 SLC9A2 SLCO5A1 SLFN5 SLIT3 SLU7 SMC6 SMCHD1 SMCO4 SMIM14 SMIM26 SMIM29 SMOX SNAP25 SNAP47 SNAP91 SNAPC1 SNCA SNCAIP SNCB SNCG SNORC SNPH SNRNP25 SNRPA1 SNRPC SNRPD1 SNRPD2 SNRPD3 SNRPE SNTB1 SNUPN SNX16 SNX4 SOAT2 SOCS1 SORCS2 SOX8 SP100 SPACDR SPAG1 SPAG7 SPATA17 SPATA18 SPATA2L SPCS1 SPCS2 SPECC1 SPG7 SPINT2 SPOP SPOPL SPRY4 SPSB1 SPTBN1 SPX SQOR SRGN SRI SRMS SRP14 SRP72 SRPRB SRRM3 SRSF10 SRSF3 SRSF5 SRSF6 SRSF7 SSB SSNA1 SSR3 SSR4 SSRP1 SSU72 ST3GAL4 STAG1 STAMBPL1 STARD3NL STAT1 STC2 STK16 STK32A STMN2 STMN4 STN1 STOML2 STX11 STX17 STX1A STX3 STX5 STX8 STXBP2 STYXL1 SUB1 SUCLG1 SUGT1 SULF2 SUMF1 SUMO1 SWI5 SYDE2 SYF2 SYN1 SYN2 SYNCRIP SYNE3 SYNGR3 SYP SYT14 SYT4 SYT5 SYT7 TAB2 TADA2B TAF11 TAF1D TALDO1 TANK TARS1 TARS3 TASL TAT TBC1D10A TBCB TBCC TBK1 TBL2 TBX2 TCERG1L TCIRG1 TDRD7 TEKT1 TEKT3 TERF2IP TES TESC TF TFAM TFAP2E THAP3 THBS2 THOC6 THOC7 THSD1 THUMPD1 THYN1 TIGAR TIMM10 TIMM13 TIMM17A TIMM44 TIMM50 TIMMDC1 TIMP3 TINAGL1 TINCR TIPARP TIPE2 TK2 TLR3 TLR9 TM4SF1 TM7SF3 TMA16 TMA7 TMCO4 TMED1 TMED9 TMEM101 TMEM107 TMEM120A TMEM126B TMEM130 TMEM132E TMEM14B TMEM151A TMEM160 TMEM192 TMEM198 TMEM208 TMEM220 TMEM229B TMEM242 TMEM269 TMEM273 TMEM35A TMEM50A TMEM59 TMEM59L TMEM70 TMSB10 TMSB4X TNFAIP3 TNFAIP8 TNFRSF10A TNFRSF10D TNFRSF12A TNFSF13B TNFSF9 TNKS2 TNNC1 TNNT2 TNPO1 TNRC18 TOMM22 TOMM6 TOP1MT TOP2B TOR3A TOX TOX2 TPD52 TPI1 TPM4 TPMT TPPP3 TRA2B TRAP1 TRAPPC3 TRAPPC6A TRDMT1 TRH TRIAP1 TRIB3 TRIM14 TRIM66 TRIM67 TRIM9 TRMT112 TRPM2 TRPM7 TSC22D3 TSHZ1 TSPAN4 TSPAN7 TSPEAR TSPO TSPYL2 TTC21A TTC5 TTC9B TTLL8 TTLL9 TUBA4A TUBB4A TUBB4B TUBE1 TUFT1 TUG1 TXN TXNDC17 TXNDC9 TXNL4A TYMP UBA2 UBA3 UBA5 UBA7 UBALD1 UBB UBE2J2 UBE2QL1 UBE2V2 UBL4A UBL5 UCHL3 UCHL5 UCN UFC1 UFM1 UFSP2 ULBP1 ULBP2 UNC13C UNC5A UNC5B UPF3A UPP1 UQCC1 UQCR10 UQCR11 UQCRB UQCRFS1 UQCRH UQCRQ URB1 UROD UROS USP1 USP15 USP16 USP18 USP33 USP34 USP6 USP7 USP9Y UTP18 UTP6 UXS1 VAMP8 VASP VAV3 VCAM1 VCP VCPIP1 VDAC3 VEGFA VGF VHL VIM VIPR2 VIRMA VMA12 VPS13C VPS26A VPS29 VPS35 VPS37A VPS45 VRK1 VSNL1 VSTM2A VWA5B2 VXN WAPL WARS1 WBP4 WDR18 WDR36 WDR41 WDR48 WDR55 WDR74 WHAMM WNK4 WNT11 WNT7A XAF1 XBP1 XKR7 XPA XPO1 XRN1 XXYLT1 YARS1 YBX1 YBX3 YIF1B YIPF5 YKT6 YPEL5 YWHAB YWHAH YY1 ZBTB1 ZBTB35 ZBTB43 ZBTB48 ZBTB49 ZC3H12D ZC3H15 ZC3HAV1 ZCCHC12 ZDHHC23 ZFAND1 ZFAND2A ZFAND2B ZFP2 ZFP36 ZGPAT ZNF136 ZNF143 ZNF22 ZNF324 ZNF326 ZNF33A ZNF365 ZNF37A ZNF385D ZNF394 ZNF425 ZNF518A ZNF547 ZNF555 ZNF563 ZNF593 ZNF622 ZNF644 ZNF654 ZNF763 ZNF770 ZNF79 ZNF791 ZNF799 ZNF92 ZNG1B ZNHIT6 ZSWIM2

Column: pone.0231049.s002.xlsx-up-regulated_DEGs_tables-Unnamed_8
Caption: and 18.5% (145/785) genes among downregulated DEGs with hPNs. All DEGs are described in **S2 Table**  Details of all DEGs in hPNs, hNCCs, and mDCs.(XLSX)  Click here for additional data file
Genes (2141): AAAS AARS1 AASS ABCB8 ABCC9 ABHD14B ABI2 ABI3 ABITRAM ABL1 ABTB3 ACACB ACBD7 ACLY ACO1 ACO2 ACSF2 ACTB ACTR1A ACVR2B ADA2 ADAM10 ADAMTS12 ADAMTS16 ADAMTS17 ADAMTS19 ADAMTS7 ADAMTS9 ADAP2 ADCY3 ADCY6 ADGRE1 ADGRE2 ADGRE5 ADGRL2 ADM ADM5 ADRB2 AFF1 AFG2A AFMID AGO1 AGPAT1 AGTRAP AIF1L AKAP1 AKAP10 AKAP5 AKNA ALDH3B1 ALDOA ALG10 ALG12 ALG8 ALKBH5 ALPL ALS2CL AMBRA1 AMPD2 ANAPC2 ANGPT1 ANKMY1 ANKRD17 ANKRD36 ANKRD36B ANKRD36C ANKRD52 ANKS1A ANKZF1 ANLN ANO1 ANPEP ANTXR1 ANTXR2 ANXA11 AP1B1 AP1G1 AP1G2 AP1M1 AP2A1 AP5B1 AP5Z1 APBB3 APCDD1 APEX1 APEX2 APH1A APLN APOBEC3C APOBEC3F APOL6 APOOL AQR AR ARAF ARAP1 ARF1 ARFGAP1 ARHGAP1 ARHGAP17 ARHGAP19 ARHGAP24 ARHGAP28 ARHGAP4 ARHGDIA ARHGDIB ARHGEF1 ARHGEF11 ARHGEF16 ARHGEF2 ARHGEF3 ARHGEF7 ARID1A ARID2 ARK2C ARMH4 ARPC1A ARPC4 ARRB1 ARRB2 ARRDC1 ARSA ARSI ASAH1 ASB6 ASB8 ASCL1 ASF1B ASPM ASPN ATAD2 ATAD5 ATF4 ATF6 ATF7 ATF7IP ATG13 ATG2A ATG7 ATG9A ATOH1 ATOSB ATP13A1 ATP13A3 ATP1A1 ATP1A2 ATP6AP2 ATP6V0A1 ATP6V0C ATP6V1B2 ATPSCKMT ATXN2 ATXN2L ATXN7L3 ATXN7L3B AUP1 AURKA AURKB AXIN1 B3GNT5 B4GALT1 BAHCC1 BAIAP2 BARD1 BAZ2A BBLN BCAS3 BCAT1 BCHE BCKDHA BCKDHB BCL2 BCL2L13 BCL6 BCOR BEND3 BET1L BIN2 BIRC5 BLACAT1 BLM BMAL1 BMF BMP5 BMPR1B BOC BRAT1 BRCA1 BRCA2 BRIP1 BSDC1 BSG BTF3L4 BTN3A1 BTN3A3 BUB1 BUB1B C14orf132 C18orf54 C19orf25 C1QB C1RL C1orf216 C21orf58 C2CD5 C2orf68 C3orf70 C4orf46 C5AR1 C6orf118 C6orf163 C6orf62 C6orf89 CA14 CABP4 CACHD1 CACNG8 CAD CALB1 CALCOCO1 CALCOCO2 CALHM2 CALHM5 CALM1 CALML4 CAMK4 CAMKK1 CAMKMT CAMTA2 CAP1 CAPN1 CASC3 CASP2 CASP3 CASP4 CAVIN4 CBFA2T2 CBFA2T3 CBL CBLL1 CBX2 CBX4 CBX5 CC2D1A CC2D2B CCAR2 CCDC117 CCDC14 CCDC141 CCDC150 CCDC152 CCDC177 CCDC97 CCNA2 CCNB1 CCNB2 CCND2 CCNF CCNI CCNJL CCNL2 CD180 CD248 CD300E CD300LF CD33 CD37 CD4 CD44 CD46 CD52 CD68 CD7 CD9 CD93 CDC20 CDC25B CDC25C CDC27 CDC42EP3 CDC42SE1 CDC45 CDC50A CDC7 CDCA2 CDCA3 CDCA4 CDCA5 CDCA7 CDCA8 CDH23 CDK1 CDK16 CDK17 CDK2 CDKL1 CDKL4 CDKN1A CDON CDT1 CELF2 CEMIP2 CENPA CENPE CENPF CENPH CENPI CENPK CENPM CENPN CENPO CENPU CENPW CEP128 CEP152 CEP162 CEP164 CEP295NL CEP55 CEP68 CEP95 CEP97 CES2 CFAP126 CFAP58 CFAP92 CFL1 CHAF1A CHAF1B CHD7 CHEK2 CHML CHPF2 CHRAC1 CHRNA3 CHRNA5 CHRNB4 CHST15 CHST2 CHTF8 CIC CIITA CIP2A CIPC CIT CKAP2 CKAP2L CKB CKS1B CLASRP CLCN7 CLDN19 CLEC19A CLIP4 CLK3 CLN6 CLPTM1 CLSPN CLYBL CMTR1 CNN2 CNNM3 CNOT4 CNP CNPPD1 CNTN2 CNTNAP3B COG2 COG7 COL13A1 COL23A1 COL24A1 COL3A1 COL6A2 COL9A1 COLGALT1 COMMD4 COPA COPG1 COPS7B COPZ1 CORO1A CORO1B CORO2A COTL1 COX10 CPA4 CPAMD8 CPAP CPEB4 CPED1 CPS1 CPSF6 CPSF7 CPT2 CRAT CRB2 CREB1 CRKL CROT CRTC1 CRTC2 CRYBG3 CRYZ CS CSE1L CSF1R CSF2RB CSF3R CSGALNACT2 CSNK1G1 CSPG4 CTC1 CTDSP1 CTSA CTSB CTSC CTSD CTSL CTXN1 CUX1 CX3CR1 CXADR CXCL16 CXCR4 CYB5R3 CYBB CYFIP2 CYP26A1 CYP2S1 CYP7B1 CYSRT1 CYTH4 CYYR1 DAGLB DAPK1 DARS2 DAZAP2 DBF4 DBF4B DCAF1 DCAF12 DCAF16 DCAF5 DCAF7 DCP1A DCTN1 DDB1 DDIT4L DDX11 DEDD DEDD2 DEK DELE1 DENND1C DENND3 DENND4B DENND6A DEPDC1 DEPDC1B DERL1 DESI1 DGKE DGKQ DHCR24 DHFR DHPS DHTKD1 DHX34 DHX8 DICER1 DIP2A DIP2B DKK4 DLGAP4 DLGAP5 DLL3 DMAC2L DNA2 DNAAF3 DNAJB1 DNAJB12 DNAJC9 DNASE1L1 DNASE2 DNHD1 DNMT3B DOCK10 DOK1 DOK3 DOT1L DPEP2 DPF2 DPP9 DPPA4 DPYSL2 DSCC1 DSN1 DTL DTX2 DTX3L DVL3 DYM DYNC2I1 DYNLRB1 E2F1 E2F4 EAF1 EBF1 EBF2 EBLN2 ECE1 ECEL1 ECM2 ECT2 EEF2 EFCAB13 EFCAB8 EFCC1 EFNA4 EFNA5 EFS EFTUD2 EHD1 EID3 EIF2S3 EIF3D EIF4EBP2 EIF4G2 EIF5A ELF4 ELK1 ELOVL1 ELP1 EMB EME1 EMILIN3 EML2 EML3 EMP2 EMP3 EN2 ENG ENOSF1 ENTPD3 ENTPD4 EP400 EPHB4 EPN1 EPS15 ERAP1 ERBB3 ERBB4 ERGIC1 ERMAP ERVFRD-1 ESCO2 ESPL1 ESYT1 ETS2 EVI2B EWSR1 EXD3 EXO1 EXOC4 EXOC7 EXTL3 EYA1 EYA2 EYA4 EYS EZH1 F13A1 FAM110A FAM110B FAM111B FAM120A FAM193A FAM234A FAM53C FAM76A FAM78A FANCA FANCD2 FANCI FANCM FAP FASTK FBLN7 FBXL15 FBXL20 FBXL22 FBXO38 FBXO42 FBXO46 FBXW11 FCER1G FCGR2A FCGR3A FCHO2 FCSK FECH FEZF2 FGD2 FGD3 FGD6 FGF12 FGF13 FGF17 FGFBP3 FGFRL1 FGR FHIP2B FIGNL2 FIP1L1 FIRRM FKBP15 FKBP1A FKBP4 FKBP5 FKBP8 FLI1 FLNA FLOT2 FLT3LG FNIP1 FOSL2 FOXJ2 FOXJ3 FOXM1 FOXN3 FOXO1 FPGS FPGT FREM1 FREM2 FRY FST FURIN FUT4 FXYD5 FYB1 FYCO1 FZD1 FZD10 FZD2 FZD3 G2E3 G6PD GAA GAB2 GABPB2 GAK GALNS GALNT11 GALNT12 GALT GANAB GAS1 GAS6 GAS7 GATAD2A GBF1 GBP2 GBX2 GCNT1 GCSH GDF10 GDI1 GDPD2 GEMIN4 GEMIN8 GEN1 GFOD1 GGA1 GGA3 GIMAP2 GIMAP4 GIMAP8 GINS1 GINS2 GINS3 GINS4 GIT1 GJC1 GLB1L2 GLDC GLI2 GLI3 GLUL GLYCTK GLYR1 GMCL1 GMEB1 GMIP GMNN GNAI2 GNG2 GNG7 GNGT2 GNL3L GNPTG GNRH2 GNS GOLGA7 GOLM2 GORASP1 GORASP2 GOSR2 GPBAR1 GPER1 GPI GPN2 GPR108 GPR132 GPR135 GPR18 GPR21 GPR34 GPR82 GPS1 GPS2 GRAMD1A GRAMD1C GRB2 GREM2 GRINA GRK2 GRK3 GRK6 GRM3 GRN GRTP1 GSR GSTA4 GSTM1 GTF3C2 GTPBP1 GTSE1 GUCD1 GUF1 GXYLT1 H1-2 H1-3 H1-4 H1-5 H2AC11 H2AC12 H2AC16 H2AC17 H2AC20 H2AC21 H2AC4 H2AC6 H2AC8 H2AX H2BC11 H2BC12 H2BC13 H2BC14 H2BC17 H2BC18 H2BC21 H2BC5 H2BC9 H3C1 H3C11 H3C13 H3C2 H3C4 H3C7 H4C1 H4C13 H4C2 H4C5 H4C8 H4C9 HACD4 HAL HASPIN HAUS5 HCFC1 HCK HDAC4 HDAC5 HDAC6 HDAC7 HEATR3 HEG1 HELLS HGS HHEX HHIP HIF1AN HIF3A HILPDA HIPK2 HK3 HLCS HM13 HMGA1 HMGB1 HMGN2 HMGXB3 HMOX1 HNRNPA1 HNRNPA1L3 HPCAL1 HPS1 HPS4 HRH2 HS2ST1 HS3ST3B1 HS6ST1 HSF5 HSPBAP1 HTR2B HUNK HUWE1 HYCC2 ICAM1 IDH2 IDS IFFO1 IFI6 IFITM3 IFNLR1 IGDCC3 IGF2BP1 IGFBPL1 IGHMBP2 IK IKBKE IKZF1 IL10RA IL16 IL17RD IL1RN IL21R IL27RA IL2RG IL4R ILRUN IMPA2 IMPDH1 INAVA INCENP INF2 INO80E INPP5B INPP5K INSIG1 INTS1 IPO13 IPO9 IQGAP3 IQSEC1 IRAK3 IRF1 IRF2 IRF5 IRGQ IRX2 IRX3 IRX5 ISG20L2 ISLR ITFG2 ITGA11 ITGA4 ITGA5 ITGAL ITGAM ITGAX ITM2B ITPKB ITPRID1 ITPRIP JAK3 JARID2 JCAD JPT2 JRK JUNB JUP KANK4 KANTR KAT7 KATNB1 KATNIP KCNAB2 KCNE3 KCNJ13 KCNK5 KCTD13 KCTD15 KCTD20 KCTD6 KDELR1 KDM3B KDM5C KDM6A KDR KIAA0319L KIAA0513 KIAA1191 KIAA1755 KIF11 KIF14 KIF18B KIF19 KIF20A KIF23 KIF2C KIF4A KIT KLF10 KLF11 KLF12 KLF7 KLHDC8A KLHL21 KLHL35 KMT2D KNL1 KNTC1 KPNA6 KRABD2 KSR1 L3MBTL2 L3MBTL4 LAMA1 LAMA4 LAMC1 LAMC2 LAPTM5 LARP4B LASP1 LATS1 LCMT2 LCP1 LCP2 LDB2 LDHA LDLRAD3 LDLRAP1 LEPROT LFNG LGALS9 LGR5 LHPP LHX4 LIG1 LIMD1 LIMD2 LIMK1 LIN28A LIPN LMF1 LMF2 LMNB1 LNPEP LNPK LOC102724250 LOC107985567 LOC107986982 LONP2 LPAR2 LPAR4 LPCAT2 LPCAT3 LPIN3 LPL LPP LRAT LRCH4 LRP1 LRP10 LRRC10B LRRC17 LRRC20 LRRC25 LRRC28 LRRC45 LRRC55 LRRC8C LRRN1 LTAP1 LTBR LYG2 LYPD2 LYPD6 LYPLA2 LZIC MAD2L1 MADD MAFB MAGED2 MAGT1 MAN2A2 MAN2B2 MAN2C1 MAP2K3 MAP3K11 MAP4K2 MAPK1IP1L MAPK7 MAPKAPK3 MAPRE2 MARVELD1 MAST3 MAT2A MATN2 MAU2 MAVS MBD1 MBD6 MBNL3 MBOAT1 MCM10 MCM2 MCM3 MCM4 MCM5 MCM6 MCM7 MCM8 MCOLN1 MECOM MECP2 MED1 MED15 MED16 MED29 MEF2D MEGF10 MEGF11 MEGF6 MELK METTL22 MFGE8 MFN2 MFSD12 MGAT1 MGAT5 MGRN1 MGST1 MICAL1 MICU1 MIDEAS MIDN MIEF1 MIEN1 MIIP MINK1 MIS18A MIS18BP1 MKI67 MKLN1 MKNK1 MKRN2OS MLF2 MLX MMRN1 MMS22L MN1 MOB1A MOB3A MON1B MON2 MOV10 MPDU1 MPEG1 MPZ MRAS MRE11 MRI1 MROH1 MRPL10 MRPL11 MRTFA MSANTD2 MSH2 MSN MTAP MTCL1 MTCL2 MTF1 MTHFD1 MTHFSD MTMR11 MTMR14 MTMR3 MTSS1 MTTP MTUS1 MUC3A MUL1 MUS81 MVB12B MVP MXD3 MXRA8 MYADM MYB MYBL2 MYCN MYD88 MYH9 MYLK MYO15B MYO18A MYO1F MYO1G MYO5C MYO7B MYORG NAA60 NACC2 NADK NADSYN1 NAGA NAP1L1 NAPA NASP NAV1 NBEAL2 NBPF14 NBPF19 NBR1 NCAPD2 NCAPG NCAPH NCAPH2 NCBP1 NCKAP1L NCKAP5 NCKIPSD NCOA2 NCOA3 NCOA4 NCSTN NDC1 NDEL1 NDFIP1 NDST1 NDST2 NDUFA7 NECAP1 NECAP2 NEDD9 NEIL3 NEK4 NELFA NES NETO2 NEURL1 NEUROD4 NEUROG1 NFAT5 NFATC3 NFIC NFKBIA NFKBID NFKBIZ NFX1 NFYC NHERF1 NHSL2 NID2 NIN NINJ1 NKIRAS2 NLGN4X NLRC5 NLRP1 NLRP12 NME4 NOC4L NOL4L NOL6 NONO NOTCH1 NOTCH2 NOXO1 NPC1 NPFF NPIPB11 NPL NPLOC4 NPTN NR1H2 NR4A1 NRAP NRARP NRAS NRBP1 NRIP2 NRXN3 NT5C2 NTAQ1 NTNG2 NUBP1 NUCB1 NUDT1 NUF2 NUMA1 NUMB NUP188 NUP210 NUP93 NUSAP1 NUTM2A NUTM2G NXF1 OAS2 OAS3 ODAD2 OGDH OGFOD1 OGG1 OIP5 OLFM3 OLIG3 ORC1 ORC6 OSBPL2 OSTM1 OTUB1 OTUD5 OTX1 OXA1L OXR1 P2RX1 P2RX3 P2RY13 P2RY2 P3H1 PABPC1 PACS1 PADI2 PAF1 PAG1 PAICS PAK2 PALM2AKAP2 PAPLN PAPOLG PAPPA PAQR7 PARM1 PARP1 PARP10 PARP4 PARP8 PARPBP PAX3 PAX7 PBK PBX4 PCDH18 PCDH7 PCDH8 PCDHA10 PCDHA12 PCDHA8 PCDHA9 PCDHB12 PCDHB16 PCDHB2 PCDHB3 PCDHB5 PCDHGA12 PCDHGA5 PCDHGA8 PCDHGA9 PCDHGB3 PCDHGB5 PCDHGB7 PCDHGC4 PCIF1 PCLAF PCNA PCNX3 PCNX4 PCSK7 PDCD6IP PDE4A PDE5A PDE8A PDK1 PDK4 PDLIM5 PDLIM7 PDPK1 PDPN PDPR PECAM1 PEDS1 PELI1 PELI2 PEPD PER1 PES1 PEX19 PFAS PGAM1 PGAP6 PGBD2 PGGHG PHC3 PHF12 PHF21A PHF8 PHLDB2 PHTF2 PIAS1 PIAS4 PIEZO1 PIF1 PIGQ PIGS PIGT PIK3AP1 PIK3C3 PIK3CD PIK3CG PIK3IP1 PIK3R3 PIK3R5 PILRA PIMREG PIP5K1A PIP5K1B PISD PITPNM1 PKD1 PKMYT1 PKN1 PKN3 PLAGL1 PLAGL2 PLCB2 PLCH1 PLD2 PLD3 PLD5 PLEC PLEKHD1 PLEKHG2 PLEKHG3 PLEKHO2 PLK1 PLK3 PLK4 PLOD1 PLOD3 PLP2 PLPBP PLXNB2 PMEL PML PNPLA2 PNPLA6 PNPO PNRC2 POC1A PODXL POFUT1 POFUT3 POGK POLA1 POLA2 POLD1 POLDIP3 POLE2 POLM POLQ POLR1A POLR2E POLR2J POLR3G POLRMT POM121 POMK POMT1 POP1 POU2F1 POU2F2 POU3F2 POU3F4 POU4F1 PPCDC PPIA PPIL2 PPM1F PPM1L PPM1N PPP1R15A PPP1R16B PPP1R3D PPP2R1A PPP2R5D PPP6C PPP6R1 PPP6R3 PPRC1 PRAM1 PRC1 PRCC PRDM10 PRDM12 PRDM2 PREP PREX1 PREX2 PRG4 PRKAA1 PRKAB1 PRKAB2 PRKAG1 PRKAG2 PRKCG PRKCSH PRKD3 PRMT2IP PROM1 PROSER1 PRPF3 PRPF4 PRPS2 PRR11 PRR13 PRR16 PRR22 PRR36 PRSS48 PRTG PSAP PSD4 PSKH1 PSME3 PSMF1 PSRC1 PTBP1 PTGDR2 PTGIS PTGS1 PTK2B PTMA PTPN1 PTPN13 PTPN18 PTPN23 PTPN6 PTTG1 PTX3 PUM1 PWWP2B PXN PYGB PYGO2 QRICH1 QSOX1 R3HDM2 R3HDM4 RAB10 RAB11B RAB11FIP4 RAB14 RAB1B RAB35 RAB5C RAB6A RAB7A RAB8A RAC2 RAD18 RAD23A RAD51 RAD51AP1 RAD54L RAD54L2 RALB RANBP10 RANBP3 RANGAP1 RAP2C RARA RARRES2 RASAL3 RASGRP4 RASSF2 RASSF5 RAVER1 RB1 RBBP8 RBL2 RBM12 RBM23 RBM42 RBM47 RBMX RBPMS2 RC3H1 RCE1 RCOR3 RCSD1 RD3 REEP4 RELA RELCH RELL1 RELL2 RELN RELT RERE RETREG3 RFC3 RFX4 RGCC RGS19 RHBDF2 RHBDL3 RHOA RHOC RHOG RHOT2 RIN2 RIN3 RIOK3 RIPOR1 RIPOR2 RMC1 RMI2 RMND5B RNASE6 RNASEH2A RNF10 RNF111 RNF123 RNF125 RNF126 RNF135 RNF141 RNF144A RNF144B RNF224 RNF25 RNF4 RNF40 RNF41 RNF43 RNF44 RNFT2 RNPEP RNPS1 ROBO3 ROR1 ROR2 RPA1 RPAP1 RPL12 RPL18A RPL28 RPL38 RPRD1B RPRD2 RPS11 RPS6KA2 RPS6KB2 RPTOR RPUSD1 RPUSD3 RPUSD4 RRAS RREB1 RRM1 RRM2 RRP12 RSPO1 RTKN2 RTL8C RTN3 RUBCN RUNX3 RXRA RYR1 RYR3 S1PR3 SACK1D SALL2 SALL4 SAP130 SAPCD2 SARAF SASH3 SATB2 SCAF4 SCAMP2 SCAP SCARA3 SCARB2 SCIMP SCML1 SCN1A SCN5A SCRN1 SCYL1 SDC1 SDC3 SEC16A SEC24A SEC24B SEC24C SECTM1 SELENBP1 SELPLG SEMA4A SEMA4D SEMA5A SEMA5B SEPHS1 SERINC3 SERPINA1 SERPINB9 SERTAD2 SETBP1 SETD1B SETDB1 SEZ6L SF1 SF3A1 SF3B2 SF3B3 SFMBT2 SFRP1 SFRP2 SFT2D2 SFTPD SGMS1 SGO1 SGO2 SGPL1 SGPP2 SGSH SGTA SH2D3C SH3BGRL3 SH3BP2 SH3PXD2B SH3RF1 SH3TC1 SHC1 SHISA3 SHKBP1 SIDT2 SIGLEC10 SIGLEC5 SIGLEC9 SIK2 SIPA1L1 SIPA1L3 SIRPB1 SIRPB2 SKA3 SKAP2 SKIDA1 SKP2 SLC11A1 SLC12A6 SLC13A4 SLC14A2 SLC19A1 SLC1A4 SLC1A5 SLC20A1 SLC24A4 SLC25A10 SLC25A37 SLC25A40 SLC2A1 SLC34A3 SLC35A4 SLC35C1 SLC35E2B SLC35F6 SLC35H1 SLC37A1 SLC37A2 SLC38A12 SLC39A13 SLC39A9 SLC41A3 SLC43A3 SLC44A2 SLC44A5 SLC45A3 SLC46A3 SLC6A16 SLC6A6 SLC75A1 SLC7A7 SLC8B1 SLC9A8 SLCO1A2 SLCO1B3 SLFN5 SLITRK6 SLMAP SMAD5 SMAP2 SMC2 SMC4 SMG7 SMOC1 SMPD4 SMPDL3A SNAP29 SNAPC3 SNED1 SNN SNRNP200 SNRPA SNRPE SNX19 SNX20 SNX30 SNX33 SOAT1 SOCS5 SORBS3 SORD SORT1 SOX1 SOX2 SOX21 SOX3 SOX5 SP110 SP2 SP8 SPAG5 SPATA13 SPATA2L SPATA6 SPC24 SPDYE1 SPDYE5 SPI1 SPINT1 SPMIP11 SPN SPNS1 SPOUT1 SPPL2B SPRY1 SPRY4 SPSB4 SPTLC3 SRCAP SREBF2 SRGAP2 SRRM2 SRSF2 SSBP4 SSH2 ST18 ST3GAL5 ST6GAL1 STAMBP STAT2 STAT3 STAT5A STAT6 STC1 STIM1 STING1 STIP1 STK10 STK11IP STK26 STK38 STK40 STON2 STRA6 STRIP2 STRN4 STS STUM STX11 STX16 STXBP2 SUCLG2 SUGP1 SUGP2 SUMF2 SUPT20H SUPT5H SUSD6 SVIL SYMPK SYNGR2 SYT11 SYT2 SZRD1 SZT2 TACC3 TADA3 TAF1C TAF8 TAGLN TANGO2 TANGO6 TARDBP TARS2 TAS2R3 TBC1D10A TBC1D17 TBC1D22A TBC1D4 TBCD TBL3 TBXAS1 TCF7L2 TCIRG1 TCOF1 TCTA TEAD2 TECPR1 TECR TEDC2 TEK TENM3 TENT2 TEP1 TET1 TET2 TFAP2B TFDP2 TFE3 TFEB TFG TGFBR2 TGM2 TGOLN2 TH THAP4 THEMIS2 THOC2 THOC3 THTPA THY1 TIAM1 TICAM1 TICRR TIMELESS TIPE1 TIRAP TJAP1 TK1 TLE3 TLL1 TLR1 TLR4 TM6SF1 TM9SF2 TM9SF4 TMBIM1 TMC6 TMC8 TMCC3 TMEM109 TMEM115 TMEM120A TMEM121B TMEM123 TMEM127 TMEM131L TMEM132B TMEM132C TMEM132D TMEM14B TMEM161B TMEM168 TMEM175 TMEM176B TMEM179B TMEM200C TMEM209 TMEM229B TMEM232 TMEM39B TMEM43 TMEM63A TMEM80 TMEM94 TMPO TMPPE TMT1A TMUB2 TMX2 TNFAIP2 TNFRSF1A TNFRSF1B TNFRSF8 TNNT1 TOLLIP TOM1 TOMM34 TOP2A TOP3B TOR1A TOR1AIP1 TOR2A TOX4 TP53I11 TPBGL TPD52L2 TPM3 TPP1 TPT1 TPX2 TRAF7 TRAIP TRAM2 TRAPPC10 TRAPPC11 TRAPPC9 TRDMT1 TRIL TRIM14 TRIM21 TRIM45 TRIM59 TRIM71 TRIM8 TRIP13 TRIQK TRMT2B TROAP TRPC4 TRPC4AP TSC2 TSC22D2 TSPAN12 TSPAN14 TSPOAP1 TSPYL4 TTC13 TTC31 TTC7A TTF2 TTK TTLL12 TTLL3 TTYH2 TTYH3 TUBA1B TUBB TUBD1 TUBGCP2 TULP4 TUSC2 TUT1 TUT7 TWF2 TWSG1 TXLNA TXNDC15 TXNIP TYMS UBA1 UBA7 UBAP1 UBAP2 UBAP2L UBASH3B UBE2C UBE2D4 UBE2K UBE2N UBE2R2 UBE2T UBE2Z UBE4B UBL4A UBQLN2 UBR4 UBXN11 UBXN7 UCP2 UHMK1 UHRF1 UNC119 UNC13D UPF1 USB1 USF1 USF3 USH2A USP11 USP21 USP30 USP37 USP42 USP5 UVSSA VAT1 VAV2 VCAN VDAC2 VDR VENTX VEZF1 VEZT VGLL3 VIPR1 VMO1 VMP1 VNN2 VPS13A VPS18 VPS39 VSIR VSX2 WARS1 WAS WASF2 WBP11 WBP1L WBP2 WDFY1 WDHD1 WDR1 WDR11 WDR37 WDR5 WDR76 WFIKKN1 WIPI1 WNK1 WNT2B WNT5A WNT5B WNT7B WNT8B WSB1 WWP2 XPO5 XPO7 XPR1 XRCC2 XRCC3 XYLB YIPF1 YIPF3 YJU2B YLPM1 YPEL2 YTHDF3 YWHAZ YY1AP1 ZBTB39 ZBTB7B ZC3H12A ZC3H12B ZC3H14 ZC3H18 ZCCHC7 ZDHHC14 ZDHHC20 ZDHHC24 ZER1 ZFAT ZFHX3 ZFP14 ZFP36 ZFP36L1 ZFP91 ZFYVE27 ZGRF1 ZIC2 ZKSCAN1 ZMIZ1 ZMYM1 ZNF107 ZNF114 ZNF124 ZNF180 ZNF207 ZNF296 ZNF318 ZNF335 ZNF33A ZNF341 ZNF347 ZNF384 ZNF385A ZNF407 ZNF418 ZNF43 ZNF460 ZNF488 ZNF497 ZNF518A ZNF519 ZNF521 ZNF524 ZNF528 ZNF548 ZNF551 ZNF580 ZNF581 ZNF587B ZNF592 ZNF609 ZNF611 ZNF646 ZNF66 ZNF689 ZNF69 ZNF714 ZNF717 ZNF718 ZNF724 ZNF726 ZNF730 ZNF732 ZNF736 ZNF76 ZNF772 ZNF782 ZNF800 ZNF813 ZNF84 ZNF845 ZNF850 ZNF90 ZNFX1 ZWINT
